Gene lists read by software from the paper's tables and supplementary files (Rummagene). Names were converted to human gene symbols, whatever the organism studied; row order is not kept.

Genes (8): ACP5 CALCR CTSK ITGB3 OSCAR TNFRSF11A TNFRSF11B TNFSF11
Column: 1423-0127-19-28.nxml--Gene_symbol
Caption: OP tissue, a significantly higher expression of ligand to receptor mRNA levels for IL1A/IL1R1, IL1A/IL1R**2**  Data on mRNA levels of osteoclast specific genes and RANK/RANKL/OPG genes in OP and OAOsteoclast specific genesOSCARITGB3CTSKACP5CALCRRANK/RANKL/OPG genesTNFRSF11ATNFSF11TNFRSF11BTNFSF11/TNFRSF11ATNFSF11/TNFRSF11B

Paper: PMC3307025
